Source: Rummagene, which extracts columns of genes from supplementary tables. Genes are given as human symbols even where the study used another organism, and not in the table's order.

Genes (10): C2, C3, C4A, C6, C7, C9, CFD, CFI, CFP, MBL2
Column: v1.xml-Table_1-Defective_gene

Paper: PMC9167748
